Paper: PMC12578392
Gene lists read by software from the paper's tables and supplementary files (Rummagene). Names were converted to human gene symbols, whatever the organism studied; row order is not kept.

Column: jci-135-178089-s044.pdf-9-Unnamed_1
Genes (50): ABCB1 ASB2 ATP9A BCAT1 BFSP2 CA8 CAVIN3 CD200 CD70 CDKN2A CDKN2B CKAP2L CXCL13 DTHD1 E2F7 E2F8 ETV7 FAM111B GZMK IFNG IL10 IL1A IL21 IL7 KIF11 KIF18B LIF MKI67 MT1E MYO1E NPDC1 NR5A2 PALM2AKAP2 PAQR4 PDCD1 PRSS23 RTP5 SHOX2 ST8SIA1 SYT11 TBXAS1 TIGIT TK1 TLX2 TMCC2 TRIM16 TSHR ZBTB32 ZC3H12C ZNF683

Column: jci-135-178089-s044.pdf-10-Unnamed_1
Genes (50): ABCA1 ACTN1 ADAMTSL2 ARHGEF4 CALY CDC50B CDH4 CR1 CRISP3 EPHA1 FBP1 FHIT GLS2 HDGFL3 IMMP2L ISM1 KCNQ1 LRP6 LZTFL1 MYO15B NLGN2 NOG NOXA1 NR3C2 NT5E OSBPL1A PCSK5 PDGFB PDZD4 PFKFB2 PLLP PTK2 RASGRF2 RGS11 RNF144A SCML1 SYDE2 TBXA2R TLE1 TLE2 TMIGD2 TMPRSS11E TRPC1 TSPAN6 TTC9 VSIG1 WWC2 ZBTB16 ZNF516 ZNF853

Column: jci-135-178089-s044.pdf-11-Marker
Genes (16): BCL6 CCR4 CCR7 CD14 CD19 CD4 CD8A CXCL13 CXCR3 CXCR5 ICOS IL2 MAF PRDM1 TBX21 TNF

Column: jci-135-178089-s045.xlsx-Figure_3A-Gene
Genes (20): AURKB BCAT1 BIRC5 CD38 CDCA5 CDK1 E2F7 E2F8 GTSE1 HJURP KIF18B LIF MKI67 NFATC2 RRM2 SPC24 SPC25 TK1 TOP2A TYMS

Column: jci-135-178089-s045.xlsx-Figure_3E-Gene
Genes (101): ABCB1 ADGRG1 ADRB2 ASB2 ASCL2 AUTS2 BATF BCL6 BHLHE40 BTLA CCL20 CCL4 CCL5 CCR2 CCR5 CCR6 CCR7 CD109 CD200 CD27 CD70 CMKLR1 COTL1 CRTAM CTLA4 CTSH CTSW CX3CR1 CXCL13 CXCR3 CXCR5 CXCR6 EBI3 ENTPD1 EOMES ETV7 FASLG FGFBP2 FOXP3 GATA3 GNLY GZMA GZMB GZMH GZMK HHEX HNRNPLL HOPX HPGD ID2 IFNG IKZF3 IL10 IL12RB2 IL18R1 IL18RAP IL1A IL21 IL2RA IL32 IL6R IL7R IRF4 ITGA1 ITGB1 ITGB8 KLRB1 LAG3 LGALS9 LTK MAF METRNL NKG7 NMB NR3C1 NR5A2 NT5E P2RX7 PLEK POU2AF1 PRDM1 PRF1 PRSS23 RORC S1PR5 SATB1 SH2D1A SPON2 ST8SIA1 TBX21 TIGIT TNF TNFRSF18 TNFRSF4 TNFSF9 TOX TOX2 ZBTB16 ZBTB32 ZEB2 ZNF683

Column: jci-135-178089-s045.xlsx-Supplemental_Figure_3H-Gene
Genes (12): ACTN1 AIF1 CR1 FHIT LEF1 NELL2 NOG PECAM1 SCML1 SELL TGFBR2 TMIGD2
